Paper: PMC6271944
Source: Rummagene, which extracts columns of genes from supplementary tables. Genes are given as human symbols even where the study used another organism, and not in the table's order.

Column: molecules-19-05748.nxml--Isoenzyme
Caption: P-gp. The IC50 values for six CYPs in human/rat liver microsomes are presented in **Table 1**  The IC50 values of scutellarin on the activities of six major CYP isoenzymes in HLM and RLM(μM)CYP1A2CYP2C8CYP2C9CYP2C19CYP2D6CYP3A4
Genes (6): CYP1A2 CYP2C19 CYP2C8 CYP2C9 CYP2D6 CYP3A4
